Paper: PMC5355072
Gene lists read by software from the paper's tables and supplementary files (Rummagene). Names were converted to human gene symbols, whatever the organism studied; row order is not kept.

Column: oncotarget-08-13003.nxml--Gene
Caption: was normalized to the level of β-actin, and the data was analyzed by the **2**  Primers used in qRT-PCRGAPDHCAV3AQP1PTGS2CA9CLIC3KCNE3EDN1CYR61IGFBP5IGFBP3MUC1SLAMF7WISP1FGBVTN
Genes (16): AQP1, CA9, CAV3, CCN1, CCN4, CLIC3, EDN1, FGB, GAPDH, IGFBP3, IGFBP5, KCNE3, MUC1, PTGS2, SLAMF7, VTN
